Gene lists read by software from the paper's tables and supplementary files (Rummagene). Names were converted to human gene symbols, whatever the organism studied; row order is not kept.

Genes (84): APCS, C3, CASP1, CCL2, CCL5, CCR4, CCR5, CCR6, CCR8, CD14, CD4, CD40, CD40LG, CD80, CD86, CD8A, CRP, CSF2, CXCL10, CXCL8, CXCR3, FASLG, FOXP3, GATA3, HLA-A, HLA-E, ICAM1, IFNA1, IFNAR1, IFNB1, IFNG, IFNGR1, IL10, IL13, IL17A, IL18, IL1A, IL1B, IL1R1, IL2, IL23A, IL4, IL5, IL6, IRAK1, IRF3, IRF7, ITGAM, JAK2, LY96, LYZ, MAPK1, MAPK8, MBL2, MPO, MX1, MYD88, NFKB1, NFKBIA, NLRP3, NOD1, NOD2, RAG1, RIGI, RORC, SLC11A1, STAT1, STAT3, STAT4, STAT6, TBX21, TICAM1, TLR1, TLR2, TLR3, TLR4, TLR5, TLR6, TLR7, TLR8, TLR9, TNF, TRAF6, TYK2
Column: v1.xml-Table_2-Gene

Genes (6): CD40LG, IL10, IL13, IL17A, IL4, IL6
Column: v1.xml-Table_3-Unnamed_0

Paper: PMC12229142
